Gene lists read by software from the paper's tables and supplementary files (Rummagene). Names were converted to human gene symbols, whatever the organism studied; row order is not kept.

Genes (16): ZEB1, SNAI2, TWIST1, ABCB1, VIM, NOTCH1, ABCC1, CD24, BMI1, SOX9, ACTB, NANOG, ABCC2, SOX2, POU5F1, CD44
Column: 41419_2020_3129_MOESM13_ESM.xlsx-Supplementary_Table_S2-Supplementary_Table_S2_List_of_primers_used_for_qRT-PCR_and_ChIP_qPCR
Caption: independent times with technical triplicates. Primers used for ChIP assay are listed in Table **S2**  List of primers used for qRT-PCR and ChIP qPCR

Paper: PMC7738522
